Paper: PMC10306044
Source: Rummagene, which extracts columns of genes from supplementary tables. Genes are given as human symbols even where the study used another organism, and not in the table's order.

Column: main.pdf-27-Unnamed_21
Genes (6): GNAO1 KCNT1 NPRL3 PCDH19 SCN1A SCN8A

Column: mmc1.docx-0-Gene
Caption: Supplementary Table S1
Genes (120): AARS1 ABAT ABCC8 ADGRV1 ADSL ALDH7A1 ALG13 AMT AP3B2 ARHGEF9 ARV1 ARX ATP13A2 ATP7A CACNA1A CACNA1H CACNB4 CAD CDKL5 CHD2 CHRNA2 CHRNA4 CHRNB2 CLCN2 CLN3 CLN5 CLN6 CLN8 CNPY3 CPA6 CTSD CTSF D2HGDH DENND5A DEPDC5 DHDDS DNAJC5 DNM1 DOCK7 EEF1A2 FGF12 FOXG1 FRRS1L GABBR2 GABRA1 GABRA2 GABRB2 GABRB3 GABRD GABRG2 GAMT GLDC GNAO1 GRIN2B GRIN2D GUF1 HCN1 HNRNPU HSD17B4 IDH2 ITPA KCNA2 KCNB1 KCNJ11 KCNQ2 KCNQ3 KCNT1 KCTD7 MDH2 MECP2 MFSD8 NDUFA1 NDUFA10 NDUFA11 NDUFA2 NDUFA9 NDUFAF1 NDUFS2 NDUFV2 NECAP1 NPRL3 NTRK2 NUS1 PC PCDH19 PLCB1 PNKP PNPO PPT1 PTPN23 RHOBTB2 SCN1A SCN1B SCN2A SCN3A SCN8A SCN9A SIK1 SLC12A5 SLC13A5 SLC1A2 SLC25A22 SLC2A1 SLC35A2 SPTAN1 ST3GAL3 STXBP1 SUOX SYNJ1 SZT2 TBC1D24 TCF4 TPP1 TSC1 TSC2 UBA5 UBE3A WDR45 WWOX ZEB2
